Paper: PMC6801182
Source: Rummagene, which extracts columns of genes from supplementary tables. Genes are given as human symbols even where the study used another organism, and not in the table's order.

Column: ACN3-6-1996-s004.docx-0-Gene
Caption: between all 136 genetic polymorphisms and DN susceptibility was extracted and listed in Table **S1**  Table S1. Full genetic polymorphism list for systematic review  Click here for additional data file
Genes (56): PON1, MT2A, IL2RA, PARP1, MT1E, LIPC, SELE, CTLA4, SCN10A, UCP3, SOD1, GSTT1, TNFRSF11B, MT1A, LMNA, TNFRSF1B, HP, ATP1A1, CYBA, VDR, CAPN10, MUTYH, HLA-DQB1, ACE, NOS3, SOD2, VEGFA, NOS2, CNR1, UCP2, IL10, CAT, SUMO4, SOD3, CXCL5, AGT, IGF1, UCP1, MTHFR, CCR5, AR, FTO, IL6, HSPA5, APOE, GSTP1, WDTC1, GNB3, TCF7L2, ICAM1, IL4, MT1B, CYP2D6, CETP, GSTM1, TLR4
